Gene lists read by software from the paper's tables and supplementary files (Rummagene). Names were converted to human gene symbols, whatever the organism studied; row order is not kept.

Genes (51): ABCA1 BHLHE40 BTG1 CCND2 CEBPD CLCA2 COL6A1 DNMBP DTNB DUSP2 DUSP6 EFNA1 EGR2 ENG ETS2 ETV4 FGFR3 GALM GLIPR2 GM2A GPNMB GUCY1B1 ITGB4 LAPTM5 LRIG1 MARCKS MFSD6 MMP10 NFKBIE NR4A1 NR4A2 PHLDA1 PITPNC1 PKP1 PLEK2 PNRC1 PRAF2 PRRX1 RHOB RPL36 RRAGD SIK1 SLC2A3 SPARCL1 SPRY4 SYNPO TG TGIF1 TRIB2 ZFP36 ZNF277
Column: 42003_2022_4075_MOESM7_ESM.xlsx-Cytoscape_input-Unnamed_5
Caption: both miRNAseq datasets, so we used these miRNA for all downstream analyses (Supplementary Data **4,**)  Supplementary Data 4

Genes (564): ABCA1 ABCB6 ABCG1 ABHD14B ACKR3 ACP6 ADAMTS4 ADAMTS9 ADAP2 ADCK2 ADGRE5 ADGRG1 ADO ADPRH AFTPH AHDC1 AKNA AKR1C3 ALOX5AP ANKRD46 APCDD1 APEX2 APLNR APPL1 AQR ARAP2 ARFGEF1 ARHGAP10 ARHGAP15 ARL2BP ARL8A ARMC10 ARMCX2 ASB13 ASCL2 ATAT1 ATN1 BACE2 BBLN BCKDHA BCL2L10 BCL7C BCORL1 BEND5 BHLHE40 BIRC6 BLOC1S5 BMP7 BOLA2B BTG1 C11orf96 C19orf53 C1orf21 C1orf56 CA12 CA9 CABIN1 CAD CADPS2 CAMK2N1 CAMSAP3 CAPN3 CAPNS1 CARM1 CBLC CC2D1A CC2D2A CCDC102A CCDC22 CCDC3 CCDC6 CCDC92 CCND2 CCNI CD2AP CD68 CDH3 CDH5 CDK2 CDT1 CEBPD CENPP CHCHD10 CHPT1 CIC CKMT1A CLCA2 CLIC2 CLPB CMC4 CMIP CNOT1 COL10A1 COL12A1 COL15A1 COL4A1 COL4A2 COL4A5 COL5A1 COL5A2 COL5A3 COL6A1 COL6A2 COL6A3 COL7A1 COMMD9 COX7B CPNE3 CPTP CRAT CRIPT CRTAP CRYL1 CSGALNACT1 CTDSP1 CTDSPL CUX1 CYP20A1 CYTIP DAB2 DCAKD DENND2B DGAT1 DIAPH2 DIPK2A DLGAP4 DNMBP DOCK10 DSC2 DTNB DTX2 DUSP18 DUSP2 DUSP6 DUSP7 DYM DYRK1B E2F5 ECM2 EEIG1 EEIG2 EFHD2 EFNA1 EFNA3 EGLN3 EGR2 EIF3C EIF3L ELAPOR1 ELK1 EMCN EMID1 EMILIN2 ENG ENTPD1 EPHB4 EPS15L1 ERBB3 ERF ERG ESCO1 ESRP2 ETS2 ETV4 EYA2 F5 FABP3 FAM107A FAM117B FAM124A FAM222B FAM76A FAM89B FARP1 FBLN5 FBRS FBXL5 FBXO42 FERMT1 FGFR3 FHL3 FMO4 FMOD FOLH1 FOXK1 FOXO1 FOXP4 FOXQ1 FPR1 FRRS1 FSCN1 FTO FZD10 GALM GATM GCFC2 GIMAP4 GIT1 GJB2 GLIPR2 GLTP GM2A GNAI2 GNG2 GPM6B GPNMB GPR137B GPR143 GPX7 GRTP1 GSTM4 GUCY1B1 H1-10 HCFC1 HEBP2 HEYL HIVEP1 HOXD8 HS1BP3 HSD17B11 HSD17B14 HSD3B7 HTRA3 ID4 IGFBP7 IGFLR1 IGSF8 IMPA2 INTS1 INTS15 INTS7 INTS8 IQCK IRF2BPL ITGB4 ITM2A ITM2B ITPRIPL2 ITSN2 JAZF1 JCHAIN KAT2B KCNRG KCTD12 KDSR KIAA1217 KIF13A KIF26B KIN KLF3 KLF5 KLHDC8B KMT2B KRT6B LAMA4 LAMB2 LAPTM5 LDB2 LDHD LDOC1 LEFTY1 LHPP LIN7C LIX1L LNX2 LONRF1 LOXL1 LPCAT3 LRAT LRFN3 LRIG1 LRP1 LRP4 LRRC41 LSR LYVE1 LZTFL1 MAF MAGEA9B MAP1LC3B2 MAP1S MAPRE2 MARCKS MARK2 MAST4 MAZ MBOAT7 MCAM MCUR1 MED12 MED16 MED25 MFAP4 MFSD6 MGP MIDN MIMS2 MMP10 MMP12 MMP19 MMP3 MOB3A MOB3C MPND MPV17 MS4A4A MSR1 MT1M MVP MYADM MYH11 MYO1D MYO1F MYO9B NAB1 NAPEPLD NCOA1 NDN NDRG2 NEIL2 NENF NES NFIA NFIB NFIC NFIX NFKBIE NHSL3 NID1 NID2 NMRK1 NNMT NOA1 NOL9 NOTCH3 NOVA1 NPAS2 NR2C2AP NR4A1 NR4A2 NUDT8 NUP214 NXT2 OLFML2B OSBP2 OTUD1 OXGR1 PABPC1 PACRG PALMD PANK1 PAPOLG PAQR8 PARP16 PCCA PCED1B PCGF2 PCIF1 PDGFRA PDGFRB PDPN PER2 PHETA2 PHLDA1 PHYH PIM2 PITPNC1 PKP1 PLEK2 PLEKHA3 PLEKHA4 PLEKHB1 PLEKHH1 PLEKHO2 PLEKHS1 PLLP PLXNC1 PMP22 PNKD PNPLA6 PNRC1 POFUT4 POLRMT POU3F1 POU5F1 PPP1R11 PPP1R21 PPP1R37 PPP1R3B PPP2R5A PRAF2 PRAP1 PRR12 PRR14 PRRC2A PRRG4 PRRX1 PTPN18 PTPN23 PTPRG QTMAN RAB31 RAB3IL1 RAI2 RAPGEF4 RASGEF1B RASGRF1 RASGRP3 RASIP1 RAVER1 RBBP9 RBM38 REXO1 RGCC RGMA RGS3 RHBDD2 RHOB RHOQ RILPL1 RNASE1 RNASET2 RNF122 RNF144A RNF144B RNF2 RNPEPL1 RPL14 RPL17-C18orf32 RPL27A RPL28 RPL29 RPL32 RPL36 RPL8 RPLP2 RPS2 RPS7 RRAGD RTTN SAMD1 SAMD10 SCARF1 SCIMP SEMA4B SEMA6A SERPINB1 SF3B3 SGK3 SH3BGRL3 SH3BP1 SHC2 SHMT1 SIK1 SIPA1 SIRPB2 SLC10A6 SLC2A3 SLC35D2 SLC35F6 SLC44A1 SLC66A3 SLC9A1 SMDT1 SNAI2 SNX15 SNX29 SNX33 SOX12 SOX2 SPARCL1 SPATA2 SPATA6 SPINK1 SPRY1 SPRY4 SRGN SRM STARD8 SUGCT SULF1 SULF2 SWT1 SYNE2 SYNPO SYVN1 TAF4B TAGLN TBX2 TCF4 TEAD2 TECR TESK1 TESPA1 TG TGIF1 THADA THBS2 THEM6 TIAM2 TIMM13 TIPE1 TLN1 TMCC1 TMEM127 TMEM179B TMEM201 TMEM204 TMEM254 TMEM51 TMEM88 TMEM97 TMT1A TNS2 TPP1 TPPP3 TPRG1 TPRG1L TRAPPC9 TRIB2 TRIM29 TRIM47 TRPV2 TTC22 TTC7B TTLL4 TTYH1 TUBB4A UBE2D4 UBQLN2 UQCR11 USP34 USP38 VCAN VIM VNN2 VSNL1 WDTC1 WIZ WSB2 ZBTB25 ZBTB45 ZDHHC9 ZEB2 ZFAND4 ZFP36 ZMIZ1 ZNF14 ZNF185 ZNF277 ZNF395 ZNF43 ZNF436 ZNF440 ZNF574 ZNF581 ZNF654 ZNF687 ZNF703 ZNF706 ZNF800 ZNRF2 ZSWIM1 ZYG11B
Column: 42003_2022_4075_MOESM5_ESM.xlsx-Sheet1-Unnamed_14
Caption: to the 4 differentially expressed cancer driver pathways via shared miRNA interactions (Supplementary Data **2**)  Supplementary Data 2

Genes (52): ABCA1 BHLHE40 BTG1 CAPN3 CCND2 CEBPD CLCA2 COL6A1 DNMBP DTNB DUSP2 DUSP6 EFNA1 EGR2 ENG ETS2 ETV4 FGFR3 GALM GLIPR2 GM2A GPNMB GUCY1B1 ITGB4 LAPTM5 LRIG1 MARCKS MFSD6 MMP10 NFKBIE NR4A1 NR4A2 PHLDA1 PITPNC1 PKP1 PLEK2 PNRC1 PRAF2 PRRX1 RHOB RPL36 RRAGD SIK1 SLC2A3 SPARCL1 SPRY4 SYNPO TG TGIF1 TRIB2 ZFP36 ZNF277
Column: 42003_2022_4075_MOESM5_ESM.xlsx-Sheet1-Unnamed_15
Caption: to the 4 differentially expressed cancer driver pathways via shared miRNA interactions (Supplementary Data **2**)  Supplementary Data 2

Genes (1143): ABCA1 ABCB6 ABCG1 ABHD14A ABHD14B ABHD6 ABI3 ABLIM2 ABO ABTB3 ACHE ACKR1 ACKR3 ACO2 ACOX3 ACP6 ACRBP ACSM3 ACTA2 ACTG2 ACVRL1 ACY3 ADA2 ADAMTS2 ADAMTS4 ADAMTS9 ADAMTSL2 ADAP2 ADCK2 ADCY4 ADGRE5 ADGRF5 ADGRG1 ADGRG3 ADGRL4 ADH7 ADO ADPRH ADTRP AEBP1 AFTPH AHDC1 AKNA AKR1B15 AKR1C3 AKR7A3 ALG12 ALKBH7 ALMS1 ALOX15B ALOX5AP ALPL ANGPTL2 ANKHD1-EIF4EBP3 ANKRD22 ANKRD46 APCDD1 APEX2 APLNR APOC1 APOC2 APOL4 APPL1 AQP1 AQR ARAP2 ARFGEF1 ARHGAP10 ARHGAP15 ARHGAP25 ARHGAP9 ARHGEF15 ARL2BP ARL8A ARMC10 ARMCX1 ARMCX2 ASB13 ASCL2 ASPG ASPHD2 ATAT1 ATN1 ATP1A2 ATP5F1D ATP5MG ATP8A1 BABAM2 BACE2 BBLN BBS9 BCAN BCAS3 BCKDHA BCL2A1 BCL2L10 BCL7C BCORL1 BEND5 BEX2 BEX4 BHLHE40 BIN2 BIRC6 BLOC1S5 BMP7 BOLA2B BORCS5 BPHL BRME1 BTBD16 BTBD6 BTD BTG1 C11orf96 C17orf58 C19orf53 C1QTNF4 C1QTNF5 C1orf162 C1orf21 C1orf54 C1orf56 C2orf81 CA12 CA14 CA9 CABIN1 CAD CADPS2 CALHM6 CAMK2N1 CAMSAP3 CAPN12 CAPN3 CAPN6 CAPNS1 CARM1 CASP14 CBLC CC2D1A CC2D2A CCDC102A CCDC107 CCDC149 CCDC159 CCDC174 CCDC22 CCDC3 CCDC6 CCDC91 CCDC92 CCN4 CCND2 CCNI CCNI2 CD2AP CD37 CD52 CD53 CD68 CD69 CDC42EP1 CDC42EP5 CDH3 CDH5 CDK2 CDT1 CEBPD CENPP CES1 CFAP251 CHADL CHCHD10 CHPT1 CIB2 CIC CIDEB CIMAP1B CIMAP1C CIMAP3 CITED4 CKMT1A CKMT1B CKMT2 CLCA2 CLDN14 CLDN5 CLEC14A CLEC3B CLIC2 CLPB CLYBL CMC4 CMIP CNFN CNN1 CNOT1 CNRIP1 COL10A1 COL12A1 COL15A1 COL18A1 COL4A1 COL4A2 COL4A5 COL5A1 COL5A2 COL5A3 COL6A1 COL6A2 COL6A3 COL7A1 COMMD1 COMMD9 COX4I2 COX7A1 COX7B COXFA4L2 CP CPNE3 CPQ CPTP CPVL CPXM1 CRAT CRCT1 CREB3L1 CRIPT CRTAP CRYAB CRYL1 CSGALNACT1 CSRNP1 CSTA CSTB CSTPP1 CTDSP1 CTDSPL CTSO CUX1 CYGB CYP20A1 CYP27A1 CYTH4 CYTIP CYYR1 DAB2 DALRD3 DAPL1 DBNDD1 DCAKD DCP1B DEGS2 DENND2B DEPP1 DES DEXI DGAT1 DHRS12 DIAPH2 DIPK2A DIPK2B DLGAP4 DNAAF11 DNAJC4 DNASE1L3 DNMBP DOC2B DOCK10 DOCK6 DPEP2 DSC2 DTNB DTX2 DUSP16 DUSP18 DUSP2 DUSP6 DUSP7 DYM DYRK1B DYSF E2F5 ECM2 ECSCR EEIG1 EEIG2 EFEMP2 EFHD2 EFNA1 EFNA3 EGFL6 EGFLAM EGLN3 EGR2 EIF3C EIF3L EIF4E3 EIF4EBP3 ELAPOR1 ELK1 EMCN EMID1 EMILIN1 EMILIN2 ENG ENPEP ENTPD1 EPHB4 EPHX3 EPN3 EPS15L1 ERBB3 ERF ERG ESCO1 ESM1 ESRP2 ETS2 ETV4 EVA1C EVI2B EXOC3L1 EXOC3L2 EYA2 F13A1 F5 FAAP20 FABP3 FABP6 FAIM2 FAM107A FAM110C FAM110D FAM117B FAM124A FAM13A FAM167B FAM174B FAM174C FAM184A FAM20A FAM222B FAM228B FAM3B FAM3D FAM53B FAM76A FAM89B FARP1 FBLN5 FBP1 FBRS FBRSL1 FBXL14 FBXL5 FBXO42 FBXO46 FCGBP FCMR FCRL3 FDCSP FERMT1 FGD1 FGD2 FGD5 FGFR3 FHIT FHL3 FIBIN FLT4 FMO1 FMO4 FMOD FN3K FNDC10 FOLH1 FOXK1 FOXO1 FOXP4 FOXQ1 FOXS1 FPR1 FPR3 FRRS1 FSCN1 FTO FXYD6 FZD10 G0S2 GAGE13 GAL3ST4 GALM GATM GBP4 GCFC2 GGTA1 GIMAP1 GIMAP1-GIMAP5 GIMAP4 GIMAP5 GIMAP6 GIMAP7 GIMAP8 GIT1 GJA4 GJB1 GJB2 GJB6 GKAP1 GLI1 GLIPR2 GLTP GM2A GMFG GNAI2 GNG2 GNG4 GPAT2 GPD1L GPM6B GPNMB GPR137B GPR143 GPR153 GPR34 GPR4 GPX7 GRAP GRAPL GRTP1 GSDMC GSTM2 GSTM4 GSTM5 GTF3A GUCY1A1 GUCY1B1 GYPC GZMK H1-10 HBA1 HBA2 HBB HCFC1 HCFC1R1 HEBP2 HELB HELZ2 HESX1 HEYL HGSNAT HIBCH HIGD1B HILPDA HIVEP1 HK3 HOPX HOXD8 HOXD9 HS1BP3 HSD11B2 HSD17B11 HSD17B14 HSD3B7 HSPA12B HSPA6 HSPG2 HTRA3 ID4 IFT172 IGFBP7 IGFLR1 IGSF8 IL4I1 IMPA2 INAFM1 INTS1 INTS15 INTS7 INTS8 IQCK IQGAP2 IRF2BP1 IRF2BPL ISLR ISYNA1 ITGB4 ITM2A ITM2B ITPR2 ITPRIPL2 ITSN2 JAZF1 JCHAIN KAT2B KCNE3 KCNMB4 KCNRG KCTD12 KDF1 KDSR KGD4 KHDRBS3 KIAA1217 KIF13A KIF26B KIN KLF16 KLF3 KLF5 KLHDC7B KLHDC8B KLK13 KMT2B KRT17 KRT6B KRT6C KRTCAP3 LAD1 LAGE3 LAMA4 LAMB2 LAMC3 LAPTM5 LARGE2 LDB2 LDHD LDOC1 LEFTY1 LGALS2 LGALS7 LGALS7B LHPP LIN7C LIPE LIX1L LMO2 LNX1 LNX2 LONRF1 LOXL1 LPAR6 LPCAT3 LRAT LRATD1 LRFN3 LRIG1 LRMDA LRP1 LRP3 LRP4 LRRC25 LRRC28 LRRC32 LRRC41 LRRC70 LRRCC1 LRRN4CL LSR LTBP1 LUM LYNX1 LYPD5 LYSMD2 LYVE1 LZTFL1 MAF MAGEA9B MAGED4 MAGED4B MAL MAML3 MAN1A1 MAP1LC3A MAP1LC3B2 MAP1S MAP3K6 MAPRE2 MARCKS MARK2 MAST4 MAZ MBOAT7 MCAM MCRIP1 MCRIP2 MCTS2 MCUR1 MDFI MED12 MED16 MED25 MED26 MESP1 MFAP2 MFAP4 MFSD2B MFSD6 MGP MIA MIDN MIMS2 MLANA MMP10 MMP11 MMP12 MMP19 MMP23B MMP3 MMRN2 MOB3A MOB3C MORC2 MPEG1 MPND MPV17 MPZL2 MRPL34 MRPL53 MS4A14 MS4A4A MS4A6A MS4A7 MSR1 MSRB2 MT1F MT1H MT1M MTERF3 MTURN MUC12 MVP MXRA5 MYADM MYCT1 MYH11 MYL9 MYO15B MYO1D MYO1F MYO9B MYPOP NAALADL1 NAB1 NACA2 NAGS NAPEPLD NAPRT NBAS NBDY NCOA1 NDN NDRG2 NEIL2 NENF NES NFIA NFIB NFIC NFIX NFKBIE NHSL3 NID1 NID2 NKG7 NME2 NMRK1 NNMT NOA1 NOCT NOL9 NOSTRIN NOTCH3 NOVA1 NPAS2 NPL NPTX2 NR2C2AP NR4A1 NR4A2 NSG1 NUDT4B NUDT8 NUFIP1 NUP214 NXF1 NXT2 OCEL1 OGN OLFM2 OLFML2A OLFML2B OR2I1 OSBP2 OST4 OTUD1 OXGR1 P2RY13 PABPC1 PACRG PALMD PANK1 PAPOLG PAQR8 PARD6A PARD6G PARP16 PARS2 PCCA PCDH12 PCDH17 PCDH18 PCED1B PCGF2 PCIF1 PCOLCE PDE6B PDE6G PDGFRA PDGFRB PDK2 PDK3 PDLIM3 PDPN PDZRN3 PER2 PGF PHETA2 PHF1 PHLDA1 PHYH PHYHD1 PI3 PIGY PIK3R5 PILRA PIM2 PITPNC1 PKIG PKP1 PLAT PLBD1 PLCD1 PLEK2 PLEKHA3 PLEKHA4 PLEKHB1 PLEKHG6 PLEKHH1 PLEKHO2 PLEKHS1 PLLP PLPP3 PLTP PLXDC1 PLXNC1 PMP22 PNCK PNKD PNPLA6 PNRC1 POFUT4 POLRMT POPDC2 POU3F1 POU5F1 POU5F1B PPDPF PPP1R11 PPP1R1B PPP1R21 PPP1R37 PPP1R3B PPP2R5A PPP4R3B PRAF2 PRAP1 PROM2 PRR12 PRR14 PRR19 PRRC2A PRRG4 PRRX1 PSENEN PTGDS PTOV1 PTP4A3 PTPN18 PTPN23 PTPRG PYHIN1 QTMAN RAB11B RAB20 RAB31 RAB3D RAB3IL1 RAB4B RAI2 RAMACL RAMP2 RAMP3 RAPGEF4 RASGEF1B RASGRF1 RASGRP3 RASIP1 RASL12 RAVER1 RBBP9 RBM38 RBP1 RBP7 REG1A RENBP REPS2 RETREG2 RETREG3 REXO1 RFC1 RGCC RGMA RGPD6 RGS2 RGS3 RHBDD2 RHOB RHOJ RHOQ RILPL1 RNASE1 RNASE4 RNASET2 RNF122 RNF144A RNF144B RNF169 RNF2 RNF208 RNF25 RNF43 RNF5 RNFT2 RNPEPL1 ROBO4 RPL14 RPL17-C18orf32 RPL27A RPL28 RPL29 RPL32 RPL36 RPL8 RPLP2 RPS2 RPS7 RRAGD RTL8A RTL8B RTL8C RTN1 RTTN SAMD1 SAMD10 SAP130 SAXO5 SCAP SCARF1 SCGB3A1 SCIMP SDCBP2 SDS SELENOM SELENON SELENOP SELENOW SEMA3F SEMA4B SEMA5B SEMA6A SERP2 SERPINB1 SERPINB3 SF3A2 SF3B3 SFXN4 SGF29 SGK3 SH2B2 SH2D3C SH3BGRL SH3BGRL3 SH3BP1 SHANK3 SHC2 SHMT1 SHROOM1 SIGLEC10 SIK1 SIPA1 SIRPB2 SLA SLAMF8 SLC10A6 SLC15A3 SLC27A3 SLC2A3 SLC35D2 SLC35F6 SLC44A1 SLC49A3 SLC66A3 SLC68A1 SLC6A1 SLC6A11 SLC9A1 SLCO2A1 SLCO2B1 SLURP1 SMDT1 SMIM22 SNAI2 SNCAIP SNU13 SNX15 SNX29 SNX31 SNX33 SOD3 SOX10 SOX12 SOX18 SOX2 SPARCL1 SPATA1 SPATA17 SPATA2 SPATA6 SPATA7 SPDYE1 SPDYE10 SPDYE16 SPDYE3 SPDYE5 SPG11 SPINK1 SPRR2G SPRY1 SPRY4 SRD5A3 SRGN SRM SSBP4 STARD10 STARD8 STC1 STMP1 STN1 SUGCT SULF1 SULF2 SULT1C4 SULT2B1 SWT1 SYCP3 SYDE1 SYN1 SYNE2 SYNJ2BP-COX16 SYNPO SYVN1 TAF3 TAF4B TAGLN TAMALIN TBX2 TCEA3 TCF4 TCN2 TDO2 TEAD2 TECR TESK1 TESPA1 TG TGIF1 TGIF2-RAB5IF THADA THAP4 THBS2 THEM6 THEMIS2 TIAM2 TIE1 TIMM13 TIPE1 TLE2 TLN1 TMC5 TMCC1 TMEM119 TMEM120A TMEM127 TMEM131 TMEM150B TMEM158 TMEM179B TMEM201 TMEM204 TMEM219 TMEM220 TMEM238 TMEM238L TMEM254 TMEM255B TMEM273 TMEM37 TMEM51 TMEM53 TMEM71 TMEM88 TMEM97 TMT1A TNC TNFSF12-TNFSF13 TNS2 TOMM22 TPP1 TPPP3 TPRG1 TPRG1L TPSB2 TRAPPC12 TRAPPC5 TRAPPC8 TRAPPC9 TRIB2 TRIM29 TRIM47 TRIM69 TRPV2 TSPAN18 TSPAN33 TSPAN7 TTC22 TTC7B TTLL4 TTYH1 TUBB4A TUSC1 TVP23A TYMP UAP1L1 UBALD2 UBE2D4 UBQLN2 UMAD1 UQCR11 USP11 USP34 USP38 VAC14 VCAN VCF2 VIM VIRMA VMO1 VNN2 VSIG1 VSIG2 VSNL1 VWA1 VWA5A VWF WBP2NL WDTC1 WFDC2 WIZ WNK2 WSB2 ZACN ZBTB25 ZBTB45 ZBTB7C ZC3H3 ZDHHC1 ZDHHC8 ZDHHC9 ZEB2 ZFAND4 ZFP36 ZMIZ1 ZMIZ2 ZMYND12 ZNF14 ZNF182 ZNF185 ZNF205 ZNF213 ZNF219 ZNF22 ZNF253 ZNF277 ZNF319 ZNF32 ZNF33B ZNF358 ZNF362 ZNF385D ZNF395 ZNF43 ZNF436 ZNF438 ZNF440 ZNF484 ZNF511 ZNF524 ZNF563 ZNF564 ZNF57 ZNF574 ZNF575 ZNF581 ZNF654 ZNF687 ZNF688 ZNF703 ZNF706 ZNF709 ZNF713 ZNF800 ZNF805 ZNF836 ZNF846 ZNF865 ZNF883 ZNF888 ZNRF2 ZSWIM1 ZYG11B
Column: 42003_2022_4075_MOESM4_ESM.xlsx-Top_10_most_important_genes_CC-Top_10_genes_from_50_random_80_20_train_test_SVM_runs_on_TCGA-CCLE_merged_expression_dataset_without_immune-related_genes
Caption: unable to recapitulate the immune signatures of the primary tumors7 (see “Methods”, Supplementary Fig. **1**)  Supplementary Data 1

Genes (1355): AARD ABCA1 ABCA3 ABCG1 ABHD1 ABI3 ACAN ACKR1 ACKR3 ACP6 ACRBP ACSM1 ACTA2 ACTG2 ACVR2B ACVRL1 ADA2 ADAM28 ADAMTS17 ADAMTS2 ADAMTS4 ADAMTS9 ADAMTSL2 ADAP2 ADCY2 ADCY4 ADGRF5 ADGRL4 ADH1B ADORA3 ADPRH AEBP1 AFAP1L1 AFMID AFTPH AGL AGR3 AK8 AKAP13 AKAP7 AKR7A2 AKR7A3 ALDH1A1 ALKBH7 ALMS1 ALOX5AP ALPL AMFR ANGPTL2 ANKRD44 ANKRD46 ANKRD65 ANKS1B ANO1 ANTXR1 APCDD1 APLNR APOBR APOC1 APOC2 APOL4 AQP1 AQP5 AQP7 ARFGEF1 ARHGAP15 ARHGAP25 ARHGAP28 ARHGAP30 ARHGAP31 ARHGAP9 ARHGDIB ARHGEF15 ARHGEF6 ARID5A ARL8A ARMC10 ARMCX1 ARMCX2 ARNT2 ARRDC2 ARSD ASB13 ATIC ATP5F1D ATP5MC2 ATP5MG ATP8B4 AVPR1A B3GALT4 B3GNT2 B3GNT8 BABAM2 BACC1 BAG1 BARX2 BCKDHA BCL11A BCL2A1 BCL7C BCORL1 BEX2 BEX4 BHLHE40 BHLHE41 BIK BIN2 BIRC6 BLOC1S5 BMERB1 BNIPL BOLA1 BOLA2B BPHL BSCL2 BTG1 BTG2 C11orf96 C15orf61 C16orf89 C17orf58 C19orf38 C1QTNF1 C1QTNF5 C1orf115 C1orf162 C1orf21 C1orf54 C1orf56 C1orf74 C2orf68 C6orf52 CA11 CACNA2D4 CADM4 CADPS2 CALHM6 CAMK1 CAPG CAPN13 CAPN3 CAPN6 CARD16 CCDC102B CCDC117 CCDC160 CCDC170 CCDC171 CCDC3 CCDC80 CCDC88A CCDC88C CCN2 CCN4 CCN5 CCND2 CCNI CCNI2 CCNP CD37 CD52 CD53 CD68 CD69 CD72 CDC42EP4 CDH11 CDH5 CDKAL1 CEACAM21 CEBPD CEBPZ CELF2 CELSR2 CEP68 CERS2 CERS4 CERS6 CES1 CETP CFAP144 CFAP68 CFAP92 CGA CGNL1 CHADL CHCHD10 CHI3L2 CHL1 CHMP4C CHPT1 CHRDL1 CIDEB CIDEC CILP CIMAP1B CIMAP3 CIMIP2C CITED4 CLDN5 CLEC14A CLEC3B CLIC2 CLIC6 CLSTN2 CLUL1 CLYBL CMPK2 CMTM8 CNFN CNKSR3 CNP CNRIP1 COA3 COBL COL10A1 COL11A1 COL12A1 COL14A1 COL15A1 COL18A1 COL22A1 COL4A1 COL4A2 COL5A1 COL5A2 COL5A3 COL6A1 COL6A2 COL6A3 COL8A1 COL8A2 COMMD1 COMP COP1 COQ8A COX4I2 COX6C COX7A1 COXFA4L2 COXFA4L3 CP CPB1 CPM CPNE5 CPQ CPSF3 CPVL CPXM1 CRIPT CRISPLD1 CRLS1 CRYAB CRYBB1 CSPG4 CSRP2 CSTA CTHRC1 CTSO CYBRD1 CYGB CYP21A2 CYP27A1 CYP2J2 CYP2R1 CYP39A1 CYP4V2 CYP4X1 CYP4Z1 CYP7B1 CYTH4 CYTIP CYTL1 CYYR1 DAAM2 DAB2 DACH1 DAPL1 DBNDD2 DBP DCHS1 DCP1B DDO DDX10 DDX49 DEGS2 DENND2A DENND2D DEPP1 DEPTOR DERL3 DGUOK DHX57 DIPK2B DISP1 DLGAP1 DMAC1 DMRT3 DMTN DNAAF11 DNAAF8 DNAH7 DNAJA4 DNAJB2 DNAJC12 DNAJC5B DNM3 DNMT3A DNTTIP2 DOC2B DOCK11 DOCK4 DOK1 DPEP2 DPT DPYSL2 DSC2 DSC3 DTNB DTNBP1 DTX3L DUSP23 DUSP6 DYM DYNLRB2 DYRK1B DYRK4 DYSF E2F5 EBF1 EBF2 ECHDC3 ECM2 ECRG4 ECSCR EEIG2 EEPD1 EFCC1 EFEMP2 EFHD1 EFNA1 EFS EGFL6 EGFLAM EGR2 EHMT2 EIF1 EIF2AK3 EIF3C EIF3L EIF4E3 EIF4EBP3 ELAPOR1 ELAPOR2 ELK3 ELMO3 ELN ELOVL2 ELP2 EMCN EMG1 EMILIN1 EMILIN2 EMP3 ENG ENHO ENPEP ENPP5 ENTPD1 EPB41L3 EPC2 EPCAM EPSTI1 ERBB3 ERG ERICH2 ERN1 ESCO1 ESM1 ESR1 ESRP1 ETS2 ETV7 EVA1C EVI2A EVI2B EVL EXOC3L1 EXOC3L2 EYA2 F13A1 F2RL2 F2RL3 FAAH2 FABP3 FABP7 FAM110B FAM110D FAM117B FAM149A FAM167B FAM174B FAM20A FAM227B FAM228B FAM229B FAM47E FAM78A FAM78B FAM89B FANCF FAP FARP1 FBLN5 FBLN7 FBN1 FBP1 FBXL16 FBXL5 FBXL7 FBXO6 FCGBP FDCSP FERMT3 FGD2 FGD5 FGF13 FGGY FGL2 FHIT FHL3 FHL5 FILIP1L FKBP10 FKBP5 FLT4 FMNL2 FMNL3 FMO1 FMO2 FMO4 FMOD FN3K FNDC1 FNTA FOLH1 FOSL2 FOXA1 FOXP2 FOXP4 FOXS1 FPR1 FPR3 FRAT2 FRMD4B FRY FRZB FTL FUCA1 FXN FXYD3 FXYD6 FZD1 G0S2 GABARAP GABRD GABRP GAL3ST4 GALC GALM GALNT14 GARIN5A GAS1 GAS7 GASK1A GASK1B GATM GBP4 GCFC2 GCHFR GEMIN6 GFRA1 GGTA1 GIMAP1 GIMAP1-GIMAP5 GIMAP2 GIMAP4 GIMAP5 GIMAP6 GIMAP7 GIMAP8 GIPC3 GJA4 GJA5 GJB2 GJC3 GKAP1 GLIPR2 GLUL GMFG GMPR GNA15 GNG11 GNG7 GNGT2 GOLGB1 GOLT1A GPC4 GPM6B GPNMB GPR137B GPR162 GPR27 GPR34 GPR4 GPR84 GPRASP3 GPRC5C GPRIN3 GPX3 GPX7 GRAP GREB1 GRIA2 GRP GSTM2 GTF3A GUCY1A1 GUCY1B1 GYPC GZMK H1-10 H1-2 H2AC13 H2AC18 H2AC6 H2AC7 H2AC8 H3-3A HAAO HBA1 HBA2 HBB HCFC1R1 HECA HEY1 HEYL HGSNAT HHAT HID1 HIGD1B HIP1 HK2 HK3 HOMER2 HOPX HOXD9 HPGDS HPN HS1BP3 HS3ST2 HSBP1L1 HSD17B11 HSD17B14 HSD3B7 HSPA12B HSPA6 HSPBAP1 HSPG2 HTRA3 HVCN1 IBSP IFFO1 IFI44 IFT172 IFT38 IFT74 IGFBP7 IGFL2 IGFLR1 IL4I1 ILDR1 INSYN2A INTS4 IQCK IQGAP2 IQSEC2 IRF2BP2 IRX1 IRX3 IRX5 ISLR ISM1 ITGA11 ITGB4 ITIH5 ITM2A ITM2B ITPR1 JAZF1 JCAD JCHAIN KBTBD11 KCND3 KCNE3 KCNE4 KCNJ2 KCNJ3 KCNJ5 KCNK15 KCNMB1 KCNN3 KCNS3 KCTD12 KDF1 KDM3A KDM4B KDSR KHDRBS3 KHK KIAA1671 KIAA1755 KLHDC8B KLK1 KLK11 KLK4 KRT14 KRT6B KRT6C KRTCAP3 KRTDAP L3MBTL4 LAMA4 LAMC3 LAMP5 LAP3 LAPTM5 LARGE2 LBH LDB2 LDLRAD3 LDLRAD4 LDOC1 LGALS2 LGALS7 LGALS7B LGALSL LGR6 LHFPL6 LIMD2 LIMS2 LIPE LIX1L LMO2 LMO3 LMTK1 LMX1B LNX1 LOC102724971 LOXL1 LPAR5 LPAR6 LRATD2 LRG1 LRIG1 LRMDA LRP1 LRP2 LRP3 LRP4 LRPPRC LRRC1 LRRC25 LRRC32 LRRC70 LRRCC1 LRRN2 LSM2 LSR LUM LYPD3 LYRM4 LYRM9 LYSMD2 LYVE1 LZTFL1 LZTS1 MACO1 MAF MAGED1 MAGEH1 MAL2 MAML3 MAN1C1 MAOB MAP1LC3B2 MAP1S MAP2 MAP4K1 MAPT MARCKSL1 MARVELD1 MAT1A MATN3 MAZ MCAM MCF2L MCRIP1 MCUR1 MDFI MDFIC MDN1 MED16 MEI1 MEIS3 MEOX2 MFAP4 MFSD6L MGP MIA MIMS2 MINDY1 MMP11 MMP12 MMP13 MMP19 MMP24OS MMP7 MORC2 MPC2 MPEG1 MPND MPV17L MRC2 MRO MRPL51 MRPS30 MS4A14 MS4A15 MS4A4A MS4A6A MS4A7 MSMB MSR1 MSRA MSRB2 MT1E MT1F MT1H MT1M MTERF3 MTUS1 MXD1 MXRA5 MXRA8 MYBPC1 MYCT1 MYH11 MYL6B MYL9 MYLIP MYO15B MYO1D MYO1F MYO5B N4BP2L1 NACA NAPA NAPEPLD NARS2 NBAS NBPF14 NCALD NCOA1 NDN NDP NDRG2 NDUFAF3 NDUFAF6 NDUFAF8 NDUFS3 NEBL NEIL2 NELL2 NENF NEO1 NES NFIA NFIB NFIC NFKBIE NFU1 NHERF1 NIBAN1 NID1 NID2 NINJ2 NIPBL NKAIN1 NKD2 NKG7 NME2 NMNAT3 NNMT NOP53 NOS3 NOSTRIN NOVA2 NPL NPPC NPR1 NPRL3 NPTX2 NR4A2 NRROS NRXN2 NSMCE1 NT5M NTN1 NTPCR NUP214 NUP88 NUPR2 OCEL1 OGN OLFM2 OLFML1 OLFML2A OLFML2B OLFML3 OMD OPN3 OR2I1 ORAI3 OSGIN2 OTUD1 OVOL2 P2RY13 P2RY8 PABIR1 PABPC1 PAH PALD1 PALLD PALMD PAPOLG PARN PARP11 PARP14 PARP16 PARVG PCBP1 PCDH12 PCDH17 PCDHB10 PCDHB14 PCM1 PCP2 PCSK6 PDE6B PDE6G PDE7A PDE9A PDGFRA PDGFRB PDGFRL PDK3 PDLIM3 PDPN PDZK1IP1 PGBD3 PGF PGM2L1 PHACTR1 PHETA2 PHYH PHYHD1 PI15 PIEZO2 PIGP PIGY PIK3R5 PILRA PIM2 PIP5K1B PKIB PLA1A PLA2G2C PLAAT1 PLAAT4 PLAT PLAU PLB1 PLCB2 PLD4 PLEKHA4 PLEKHB1 PLEKHG1 PLEKHO1 PLEKHO2 PLIN2 PLLP PLN PLPP2 PLPP3 PLPP5 PLTP PLXDC1 PLXNC1 PLXND1 PMP22 PNMA3 PNMA8A PNRC1 POLE4 POLR1H POLRMT POMC POPDC2 POU6F1 PPEF1 PPFIBP2 PPIL6 PPP1R11 PPP1R1A PPP1R1B PPP1R21 PPP1R3B PPP2R5A PPP4R3B PRCC PREB PRELP PROM1 PRR15 PRR15L PRR19 PRR29 PRR36 PRRX1 PRSS16 PRSS36 PRSS8 PRUNE1 PRXL2A PSENEN PTGDS PTN PTP4A3 PTPN7 QNG1 RAB25 RAB31 RAB37 RADIL RAI2 RAMACL RAMP2 RAMP3 RAPGEF4 RAPGEF5 RASD1 RASD2 RASEF RASGEF1B RASGRF2 RASGRP3 RASL11B RASL12 RASSF4 RBKS RBM43 RBP1 RBP7 RCAN2 RCBTB2 RCN3 RCOR2 RCSD1 RDH14 REEP1 REM1 RENBP REPS1 REPS2 RERG RESF1 RETREG1 RETREG3 RFX3 RFXANK RGCC RGMA RGS16 RGS2 RGS22 RHBDD2 RHOJ RHOU RIC8B RMND5A RNASE1 RNASE2 RNASE4 RNASET2 RND2 RNF122 RNF13 RNF130 RNF144A RNF144B RNF152 RNF157 RNF187 RNF40 RNF43 RNF5 RNPEPL1 RNPS1 ROBO4 ROPN1 ROR2 RPAP2 RPL11 RPL14 RPL17-C18orf32 RPL24 RPL27A RPL29 RPL32 RPL36 RPL8 RPLP2 RPS2 RPS7 RRAGD RTL8A RTP4 RUBCNL RUNX1T1 RYR1 S100A1 S100A4 SACK1F SAMD9 SAMD9L SAYSD1 SBK1 SCARF1 SCGB3A1 SCIMP SCN1B SCN4B SCUBE2 SDS SEC11C SELENBP1 SELENOM SELENON SELENOP SELENOW SEMA3G SEMA6C SERGEF SERPINA11 SERPINA5 SERPINB1 SERPINI1 SERTAD4 SESN1 SESN3 SETMAR SFN SFRP4 SFXN4 SGF29 SGK3 SH2D2A SH2D3C SH3BGRL SH3BGRL3 SH3PXD2B SH3YL1 SHANK3 SHC2 SHE SHF SHROOM2 SIGLEC10 SIGLEC8 SIPA1L2 SIRPB2 SIRT5 SLA SLAMF8 SLC15A3 SLC1A2 SLC27A3 SLC2A3 SLC2A5 SLC2A9 SLC34A2 SLC35F6 SLC37A2 SLC39A6 SLC43A1 SLC43A3 SLC44A4 SLC47A1 SLC49A3 SLC5A1 SLC60A1 SLCO2A1 SLCO2B1 SMARCD2 SMIM19 SMIM22 SMOC2 SMR3B SNAI2 SNCAIP SNN SNX20 SOBP SORBS1 SORT1 SOX10 SOX17 SOX18 SOX7 SP110 SPARCL1 SPAST SPATA17 SPATA6 SPDEF SPG11 SPINT1 SPINT2 SPON1 SPRY1 SPTBN1 SRBD1 SRD5A3 SRGN SRPK3 ST6GAL2 ST8SIA4 STAC3 STAMBP STARD10 STARD8 STC1 STRBP SUGCT SULF1 SULF2 SULT1A1 SULT1A3 SULT1C4 SWT1 SYNE2 SYNE4 SYNJ2BP-COX16 SYNPO SYT13 TACR2 TACSTD2 TAGAP TAGLN TAMALIN TASL TBC1D9 TBCD TBX15 TBXAS1 TC2N TCEA3 TCEAL8 TCEAL9 TCF4 TCN2 TCP10L TDO2 TDRD3 TDRD5 TENT5C TFCP2L1 TFEC TGFB1I1 TGIF1 TGIF2 TGIF2-RAB5IF THADA THAP1 THAP4 THBS2 THEMIS2 THNSL1 THNSL2 TIAM2 TIE1 TIMP3 TM4SF18 TM6SF1 TMC4 TMC5 TMCO4 TMEM100 TMEM119 TMEM144 TMEM150B TMEM163 TMEM179B TMEM200C TMEM204 TMEM219 TMEM26 TMEM273 TMEM37 TMEM45A TMOD1 TMPRSS6 TNRC6C TNS1 TNS2 TNXB TOP2B TP53I11 TPPP3 TPRG1 TPSB2 TPT1 TRAF3IP3 TRAPPC12 TRAPPC5 TRAPPC8 TRAPPC9 TRIB2 TRIM47 TRPS1 TRPV2 TSC22D1 TSG101 TSHZ1 TSHZ2 TSPAN15 TSPAN18 TSPAN33 TSPAN7 TSPOAP1 TTC27 TTC39C TTLL12 TTLL4 TTYH1 TUBA1A TUBB4A TXLNB TXNDC11 TXNL1 TXNL4A TXNRD3 TYMP UBA7 UBALD2 UBE2L6 UBE2Q2 UBL7 UBR4 UBXN10 UCP2 UFSP2 ULK2 USF3 USHBP1 USP34 USP51 VANGL2 VCAN VIM VIRMA VMO1 VPS35L VPS54 VSNL1 VWA1 VWA2 VWA5A VWF WDFY4 WDR35 WFDC2 WNT2 WNT3 WRNIP1 YPEL2 YPEL3 YY1 ZACN ZBED1 ZBTB10 ZBTB20 ZCCHC2 ZDHHC1 ZEB2 ZFAND4 ZG16B ZHX2 ZMYND12 ZNF14 ZNF165 ZNF184 ZNF22 ZNF253 ZNF317 ZNF32 ZNF33A ZNF33B ZNF358 ZNF396 ZNF397 ZNF420 ZNF423 ZNF429 ZNF43 ZNF436 ZNF438 ZNF48 ZNF486 ZNF512 ZNF516 ZNF521 ZNF582 ZNF610 ZNF626 ZNF627 ZNF638 ZNF644 ZNF652 ZNF671 ZNF688 ZNF691 ZNF703 ZNF706 ZNF747 ZNF750 ZNF768 ZNF805 ZNF814 ZNF836 ZNF853 ZSCAN12 ZSCAN18 ZXDB
Column: 42003_2022_4075_MOESM4_ESM.xlsx-BRCA_and_DLBC_Analyses-SVM_analysis_of_TCGA-CCLE_subset_to_BRCA_or_DLBC
Caption: unable to recapitulate the immune signatures of the primary tumors7 (see “Methods”, Supplementary Fig. **1**)  Supplementary Data 1

Paper: PMC9747808 (part 1 of 3)
